Paper: PMC8415876
Gene lists read by software from the paper's tables and supplementary files (Rummagene). Names were converted to human gene symbols, whatever the organism studied; row order is not kept.

Column: fcell-09-696684.nxml--Unnamed_1
Caption: significance of the overlap between differentially expressed (DE) genes belonging to different data sets (**Table 1**)  Genes activated by running in dentate gyrus, common between DE genes of set C with p-Value ≤ 0.05 and DE genes of Grégoire et al. (2018) studyGene symbolNOS1ETV1DRD1NPYDCCGRIN3ABDNFROBO3IGF2SLC8A1IGFBP2KCNJ2DCNUCP2ACVR1CNR4A1FAT4POU3F1BOKECM2DAGLBNRGNARCNPTX2NEUROD6TRNP1KCNIP3FXYD7SLC13A4GABRA3PRR16SPINK8PEX5LIGFBP6GPR101GPNMBPLEKHA2PPLCCDC88CMAPK4RPRMLARS2CSDC2CDR1C1QTNF4SELMINSYN1LRRC10BIGLON5MPPED1BC005561IGFBP5
Genes (50): LARS2, PRR16, INSYN1, ACVR1C, SELENOM, RPRM, GPNMB, NOS1, DCC, KCNJ2, ROBO3, ARC, NPY, SLC8A1, GRIN3A, NR4A1, FXYD7, IGF2, BOK, CSDC2, SPINK8, PEX5L, UCP2, IGFBP5, GABRA3, KCNIP3, IGFBP6, DCN, CCDC88C, NPTX2, PLEKHA2, SLC13A4, MPPED1, ECM2, GPR101, PPL, IGFBP2, DRD1, MAPK4, LRRC10B, POU3F1, FAT4, NEUROD6, DAGLB, NRGN, ETV1, TRNP1, C1QTNF4, BDNF, IGLON5
